Paper: PMC11714230
Source: Rummagene, which extracts columns of genes from supplementary tables. Genes are given as human symbols even where the study used another organism, and not in the table's order.

Column: CTM2-15-e70138-s005.docx-0-Gene; CTM2-15-e70138-s002.docx-0-Gene
Genes (144): ABRAXAS1 ACD ANKRD26 APC ATG2B ATM ATR AXIN2 BAP1 BARD1 BLM BMPR1A BRCA1 BRCA2 BRIP1 CDH1 CDK4 CDKN1B CDKN1C CDKN2A CDKN2B CEBPA CFTR CHEK2 CREBBP CTC1 CTNNA1 DDX41 DICER1 DKC1 DNAH9 DNAJC21 ELANE EPCAM ERCC6L2 ETV6 EXT1 EXT2 FAN1 FANCA FANCB FANCC FANCD2 FANCE FANCF FANCG FANCI FANCL FANCM FH FLCN GALNT12 GATA2 GPC2 GREM1 GSKIP HOXB13 HRAS IGF2 KRAS LIG4 MAX MBD4 MC1R MEN1 MET MITF MLH1 MLH3 MRE11 MSH2 MSH3 MSH6 MUTYH NAF1 NAPRT NBN NBR1 NF1 NF2 NHP2 NOP10 NRAS NSD1 NTHL1 PALB2 PARN PAX5 PHOX2B PMS2 POLD1 POLE POLH POT1 PRSS1 PTCH1 PTEN PTPN11 RAD50 RAD51B RAD51C RAD51D RB1 RECQL4 RET RINT1 RNF43 RPL5 RPS20 RTEL1 RUNX1 SAMD9 SAMD9L SBDS SDHA SDHAF2 SDHB SDHC SDHD SH2B3 SLX4 SMAD4 SMARCA4 SMARCB1 SPINK1 SRP72 STIM1 STK11 STN1 SUFU TERT TINF2 TMEM127 TP53 TRIM37 TSC1 TSC2 VHL WRAP53 WRN WT1 XPA XPC XRCC2

Column: CTM2-15-e70138-s006.docx-0-Gene; CTM2-15-e70138-s002.docx-1-Gene
Genes (6): ANKRD26 BLM CFAP126 GPT MSH3 TKFC
